Paper: PMC7618928
Gene lists read by software from the paper's tables and supplementary files (Rummagene). Names were converted to human gene symbols, whatever the organism studied; row order is not kept.

Column: v1.xml-Table_1-A; v1.xml-Table_1-Unnamed_1
Genes (14): TUSC1, MBD1, RPS29, HNRNPU, SCAF11, RPS2, TLN1, MYO1C, TRIM26, DUSP11, NSUN5, CPSF1, CHTOP, MYO1D

Column: v1.xml-B-Gene_symbol
Genes (6): HNRNPF, MYO1D, RBM4, HNRNPH3, GRSF1, HNRNPH1

Column: v1.xml-B-Ensembl_Gene_ID
Genes (7): MYO1D, HNRNPH1, HNRNPH3, RBM4, ACIN1, GRSF1, HNRNPF
